Paper: PMC4586477
Source: Rummagene, which extracts columns of genes from supplementary tables. Genes are given as human symbols even where the study used another organism, and not in the table's order.

Column: vaccines-03-00771.nxml--Gene_Probe
Caption: by the original authors (Figure 2, Figure 3, Figure 4 and Figure 5 and **Table 2**)  Transcriptional regulators are shown among predicted upstream regulators of all previously published differentially-expressed genes in tumor-specific CD8+ T cells in tumor lymph node metastases relative to those in circulation (p-value of overlap <0.05, right-tailed Fisher exact test). Overlap between Table 1 and Table 2, or a direct relationship, is highlighted in green. Differentially-expressed genes and corresponding fold-changes have been previously published and were reanalyzed through the use of QIAGEN’s Ingenuity® Pathway Analysis (IPA®, QIAGEN Redwood City, www.qiagen.com/ingenuity) [35]. Both direct and indirect relationships were assessed in the Ingenuity knowledge base reference set with a confidence threshold of previous experimental observation in T cellsSTAT5AID3ID2FOXP3CYLDSTAT5BELF4SATB1IRF1EGR3JUNDATF2NFKB1GATA3CREB1STAT3PRDM1HDAC2BACH2NCOR2IRF2STAT2MYBL2ATF1NFATC1BCL6HDAC1NFATC2NFKBIDTRIM27CALRCREBBPSTAT6
Genes (7): ATF3, ILF2, FOS, STAT3, NFAT5, UBE2K, ERF

Column: vaccines-03-00771.nxml--Gene_Probe_1
Genes (8): SSBP4, E2F1, ATF4, SSBP3, EIF3B, IRF4, EIF4G3, ZFP36L1

Column: vaccines-03-00771.nxml--Upstream_Regulator
Genes (33): CREBBP, STAT5A, NFATC1, MYBL2, NFATC2, STAT5B, PRDM1, STAT2, STAT6, IRF2, STAT3, IRF1, HDAC1, ID3, HDAC2, NFKB1, SATB1, ELF4, FOXP3, CALR, JUND, BCL6, ATF1, NCOR2, CYLD, ID2, CREB1, ATF2, BACH2, GATA3, EGR3, NFKBID, TRIM27
